Paper: PMC8524175 (part 3 of 4)
Gene lists read by software from the paper's tables and supplementary files (Rummagene). Names were converted to human gene symbols, whatever the organism studied; row order is not kept.

Column: Table1.XLSX-MS_data-Unnamed_6
Caption: Click here for additional data file
Genes (1658): AAK1 AARS1 ABCE1 ABCF1 ABCF2 ABCF3 ABHD14B ABI1 ABRACL ACAA1 ACAA2 ACADM ACADVL ACAT1 ACAT2 ACBD3 ACLY ACO1 ACOT2 ACOT9 ACOX1 ACP1 ACSL1 ACSL3 ACSL4 ACTA2 ACTB ACTG1 ACTL6A ACTN1 ACTN4 ACTR10 ACTR2 ACTR3 ADAR ADD1 ADGRE5 ADH5 ADI1 ADIRF ADK ADRM1 ADSL ADSS2 AFAP1 AGPS AHCY AHCYL1 AHNAK AHSA1 AIFM1 AIMP1 AIMP2 AIP AK1 AK5 AKAP8 AKR1A1 AKR1B1 AKR1C1 AKR1C3 AKR7A2 AKT1S1 ALCAM ALDH18A1 ALDH1A3 ALDH1B1 ALDH1L2 ALDH2 ALDH7A1 ALDH9A1 ALDOA ALDOC ALYREF AMPD2 ANKLE2 ANLN ANO10 ANP32A ANP32B ANPEP ANXA1 ANXA11 ANXA4 ANXA5 ANXA6 ANXA7 AP1B1 AP1G1 AP1M1 AP2A1 AP2A2 AP2B1 AP2M1 AP3B1 AP3D1 AP3M1 AP3S1 APEH APEX1 APMAP APOOL APPL2 APRT ARCN1 ARFGAP2 ARFGAP3 ARFIP1 ARHGAP1 ARHGAP18 ARHGEF17 ARHGEF2 ARL3 ARPC1A ARPC1B ARPC2 ARPC3 ARPC4 ARPC5 ARPC5L ARSA ARSB ASL ASNS ASPH ASS1 ATG3 ATIC ATL3 ATOX1 ATP13A1 ATP1A1 ATP1B1 ATP1B3 ATP2A2 ATP2B1 ATP5F1A ATP5F1B ATP5ME ATP5PB ATP5PD ATP5PF ATP5PO ATP6V1A ATP6V1B2 ATP6V1E1 ATP6V1G1 ATXN10 ATXN2L B2M BAG2 BAG3 BANF1 BASP1 BCAP31 BCAT1 BCCIP BGN BLVRB BOLA2B BRK1 BTF3 BTF3L4 BUB3 BUD31 BZW1 C11orf68 C12orf57 C1QBP CACNA2D1 CACYBP CAD CALD1 CALR CAMK2D CAMK2G CAND1 CAP1 CAPG CAPN1 CAPN2 CAPNS1 CAPRIN1 CAPZA1 CAPZA2 CAPZB CARHSP1 CARM1 CAT CAV1 CAVIN1 CAVIN3 CBR1 CBR3 CBS CBX1 CBX3 CC2D1B CCAR2 CCDC124 CCDC22 CCDC47 CCDC50 CCDC6 CCT2 CCT3 CCT4 CCT5 CCT6A CCT7 CCT8 CD2AP CD9 CDC37 CDC37L1 CDC42 CDC42BPB CDC42EP2 CDC5L CDV3 CELF1 CERCAM CFL1 CFL2 CHCHD3 CHMP4B CHMP5 CHORDC1 CIAO2B CIRBP CISD1 CISD2 CKAP4 CKB CLIC1 CLIC4 CLINT1 CLIP2 CLNS1A CLTA CLTB CMPK1 CNBP CNDP2 CNN1 CNN2 CNN3 CNOT12 CNP CNPY2 CNPY3 CNRIP1 COL1A1 COL1A2 COL3A1 COL5A1 COL5A2 COL6A1 COL6A2 COLGALT1 COMMD1 COMMD9 COMT COPA COPB1 COPB2 COPE COPG1 COPG2 COPS2 COPS3 COPS4 COPS5 COPS8 COPZ1 COPZ2 CORO1B COTL1 COX4I1 COX5A COX5B COX6B1 CPNE3 CPOX CPPED1 CPQ CRABP2 CRELD2 CRIP2 CRK CRKL CRYAB CRYZ CS CSDE1 CSE1L CSK CSNK2A1 CSRP1 CSTB CTNNA1 CTNNB1 CTPS1 CTSB CTSD CTSL CTSZ CTTN CUL2 CUTA CYB5R1 CYB5R3 CYCS CYFIP1 CZIB DAB2 DARS1 DAZAP1 DBN1 DBNL DCLK1 DCTD DCTN1 DCTN2 DCTN3 DCTN4 DCUN1D1 DDAH1 DDAH2 DDB1 DDOST DDT DDX1 DDX17 DDX19A DDX21 DDX39A DDX39B DDX42 DDX46 DDX5 DDX6 DECR1 DEK DFFA DHX15 DHX30 DHX9 DIS3 DKC1 DLD DLST DNAJA1 DNAJA2 DNAJB1 DNAJB11 DNAJB12 DNAJB4 DNAJB6 DNAJC10 DNAJC3 DNAJC7 DNAJC8 DNAJC9 DNM1L DNM2 DOCK5 DOHH DPP3 DPY30 DPYD DR1 DRAP1 DRG1 DSP DST DSTN DUSP3 DUT DYNC1H1 DYNC1LI1 DYNC1LI2 DYNLL1 DYNLL2 DYNLRB1 ECE1 ECHS1 ECI2 ECPAS EDC3 EDC4 EDF1 EEA1 EEF1A1 EEF1B2 EEF1D EEF1G EEF2 EFHD2 EFL1 EFTUD2 EHBP1L1 EHD1 EHD2 EHD4 EIF1 EIF2A EIF2AK2 EIF2B3 EIF2S1 EIF2S2 EIF2S3 EIF3A EIF3B EIF3C EIF3D EIF3E EIF3F EIF3G EIF3H EIF3I EIF3K EIF3L EIF3M EIF4A1 EIF4E EIF4H EIF5 EIF5A EIF5B EIF6 ELAC2 ELAVL1 ELOB ELOC EMD ENAH ENDOD1 ENG ENO1 ENO2 EPB41L2 EPRS1 EPS15 ERC1 ERLEC1 ERLIN1 ERLIN2 ERO1A ERP29 ERP44 ESD ESYT1 ETF1 ETFA ETHE1 EWSR1 EZR FABP5 FAH FAHD2A FAM114A1 FAM114A2 FAM120A FAM3C FAM50A FARSA FARSB FASN FBLIM1 FBN1 FEN1 FERMT2 FGF2 FH FHL2 FIS1 FKBP10 FKBP11 FKBP15 FKBP1A FKBP2 FKBP3 FKBP4 FKBP7 FKBP8 FKBP9 FLII FLNC FLOT1 FLOT2 FNDC3B FSCN1 FSTL1 FTL FTSJ3 FUBP3 FUS FXR2 G3BP1 G3BP2 GAK GALK1 GALNT2 GANAB GAPDH GAPVD1 GARS1 GART GBE1 GBP1 GCLM GCN1 GDI1 GDI2 GFM1 GFPT1 GFPT2 GIGYF2 GIPC1 GLB1 GLG1 GLIPR2 GLO1 GLRX GLRX3 GLS GLT8D1 GLUD1 GMFB GMPPB GMPS GNAI2 GNB1 GNB2 GNG12 GNL1 GNL3 GNPNAT1 GNS GOLGA1 GOLGA4 GOLIM4 GOLPH3 GOPC GORASP2 GOSR2 GOT1 GOT2 GPD2 GPI GPS1 GPX1 GPX7 GPX8 GRB2 GREM1 GRHPR GRN GRPEL1 GRSF1 GSPT1 GSR GSS GSTK1 GSTO1 GSTP1 GSTT2B GTF2I GUK1 GYG1 GYS1 H1-0 H2AC18 H2AC19 H2BC21 H3C1 H3C10 H3C11 H3C12 H3C13 H3C14 H3C15 H3C2 H3C3 H3C4 H3C6 H3C7 H3C8 H4C1 H4C11 H4C12 H4C13 H4C14 H4C15 H4C2 H4C3 H4C4 H4C5 H4C6 H4C8 H4C9 HACD3 HACL2 HADH HADHA HADHB HAGH HARS1 HARS2 HDAC2 HDGF HDLBP HEBP1 HEBP2 HERC4 HGS HIBADH HINT1 HLA-A HM13 HMGB1 HMGB2 HMGN1 HMOX1 HNRNPA0 HNRNPA2B1 HNRNPD HNRNPDL HNRNPF HNRNPH1 HNRNPH2 HNRNPH3 HNRNPM HNRNPR HNRNPUL1 HNRNPUL2 HOMER3 HOOK3 HP1BP3 HPRT1 HSD17B10 HSD17B12 HSD17B4 HSDL2 HSP90AB1 HSP90B1 HSPA13 HSPA1B HSPA2 HSPA4 HSPA5 HSPA8 HSPA9 HSPB1 HSPB6 HSPB7 HSPB8 HSPD1 HSPE1 HSPG2 HSPH1 HYOU1 IARS1 IARS2 IDE IDH1 IDH2 IDH3A IDH3B IDH3G IFI16 IGBP1 IGF2BP1 IGF2BP2 IGF2R IGFBP7 IKBIP ILF3 ILK IMMT IMPDH2 INF2 IPO5 IPO7 IQGAP1 IRF2BPL ISOC2 ITGA2 ITGA5 ITGAV ITGB1 ITGB5 ITIH3 ITPA IVD JPT1 KARS1 KCTD12 KHDRBS1 KIF5B KLC2 KPNA2 KPNA3 KPNA4 KPNA6 KPNB1 KRT1 KRT18 KRT19 KRT7 KRT8 KTN1 KYAT3 L3HYPDH LAMB1 LAMB2 LAMC1 LAMP1 LAMP2 LAMTOR1 LAMTOR5 LAP3 LARP1 LARP4 LARS1 LASP1 LDHA LDHB LETM1 LGALS1 LGALS3 LGMN LIMA1 LIMS2 LMAN1 LMCD1 LMNA LMNB1 LMNB2 LMO7 LONP1 LOX LOXL2 LPP LPXN LRP1 LRPAP1 LRPPRC LRRC47 LRRC59 LSM1 LSM12 LSM2 LSM3 LSM4 LSM5 LSM7 LSS LTA4H LUC7L LUC7L2 LUC7L3 LUZP1 LYPLA1 LYPLA2 LYRM7 LZTFL1 MACROH2A1 MACROH2A2 MAGED2 MAN2A1 MAN2B1 MAP1A MAP1B MAP1S MAP2K1 MAP2K2 MAP2K3 MAP4 MAP4K4 MAP7D1 MAP7D3 MAPK1 MAPK3 MAPRE1 MARCKS MAT2A MAT2B MATR3 MCM3 MCM6 MCM7 MCRIP1 MCTS1 MDH1 MDH2 MEAK7 MESD METAP1 METAP2 MGLL MGST1 MIF MLEC MMP14 MOV10 MOXD1 MPHOSPH10 MPST MRC2 MRE11 MRPL13 MRPL15 MRPL47 MRPL49 MRTO4 MSN MSRB3 MT-CO2 MT2A MTA2 MTAP MTDH MTHFD1 MTHFD1L MTHFD2 MTPN MTREX MVP MXRA7 MYDGF MYH10 MYH9 MYL12A MYL6 MYL9 MYO1C MYO1E MYO6 NAA10 NAA15 NAA50 NAGK NAMPT NANS NAP1L4 NAPA NAPG NARS1 NASP NAXE NCAPH NCKAP1 NDRG1 NDRG3 NDUFA10 NDUFA12 NDUFA2 NDUFA5 NDUFA6 NDUFA7 NDUFA8 NDUFA9 NDUFB10 NDUFB4 NDUFS1 NDUFS4 NDUFS5 NDUFS6 NDUFS7 NDUFS8 NDUFV1 NDUFV2 NECAP2 NEFM NEK7 NENF NES NEXN NF2 NHERF2 NIBAN2 NIFK NIT2 NME1 NMT1 NMT2 NNMT NOB1 NOMO3 NONO NOP2 NOP58 NPEPPS NPLOC4 NPM1 NPM3 NQO1 NR3C1 NRAS NRDC NSF NSFL1C NSUN2 NT5C2 NT5E NUBP2 NUCB1 NUCB2 NUCLEOLIN NUDC NUDT21 NUDT5 NUFIP2 NUMA1 NUMB NUP133 NUP50 NUP54 NUP93 NUTF2 OAT OGA OGDH OLA1 OPA1 OSBPL3 OSBPL8 OSTF1 OTUB1 OXCT1 OXSR1 P3H1 P3H2 P3H3 P4HA1 P4HB PA2G4 PABPC1 PABPN1 PACS1 PACSIN2 PAFAH1B1 PAFAH1B2 PAFAH1B3 PAICS PAK2 PALLD PAPSS1 PAPSS2 PARK7 PARP1 PARP4 PARVA PAWR PBDC1 PBK PC PCBP1 PCBP2 PCK2 PCNA PCNP PCYT1A PCYT2 PDAP1 PDCD5 PDCD6 PDHA1 PDHB PDIA3 PDIA4 PDIA5 PDIA6 PDLIM1 PDLIM3 PDLIM4 PDLIM5 PDLIM7 PDXDC1 PDXK PEA15 PEBP1 PES1 PFAS PFDN1 PFDN2 PFDN4 PFDN5 PFDN6 PFKL PFKP PFN1 PFN2 PGAM1 PGAM5 PGD PGK1 PGLS PGM1 PGM2 PGM3 PGRMC1 PGRMC2 PHB1 PHB2 PHF5A PHPT1 PICALM PIN1 PIP4K2A PIR PITPNB PITRM1 PKM PKN1 PLAA PLCB3 PLEC PLEKHO2 PLIN3 PLOD1 PLOD3 PLPBP PLS3 PLXNB2 PML PMM2 PNN PNP POFUT1 POGLUT3 POLR2B POLR2E POSTN PPA1 PPIA PPIB PPIC PPID PPIF PPIG PPIL1 PPM1G PPME1 PPP1CA PPP1CB PPP1R13L PPP1R14B PPP1R18 PPP1R7 PPP2CA PPP2R1A PPP2R2A PPP4R1 PPP5C PRDX1 PRDX2 PRDX3 PRDX4 PRDX5 PRDX6 PRKAR1A PRKAR2A PRKCA PRKCSH PRKRA PRMT5 PRPF19 PRPF3 PRPF4 PRPF6 PRPF8 PRPS2 PRPSAP1 PRRC1 PRRC2B PSAP PSAT1 PSMA1 PSMA2 PSMA3 PSMA4 PSMA5 PSMA6 PSMA7 PSMB1 PSMB2 PSMB5 PSMB7 PSMC1 PSMC2 PSMC4 PSMC5 PSMC6 PSMD1 PSMD10 PSMD11 PSMD12 PSMD13 PSMD14 PSMD2 PSMD3 PSMD5 PSMD7 PSMD8 PSMD9 PSME1 PSME2 PSMF1 PSPC1 PTGES3 PTGIS PTGR1 PTK7 PTMA PTMS PTPA PTPN11 PTRH2 PTRHD1 PTX3 PURB PVR PYCR1 PYCR2 PYGB QARS1 QDPR RAB10 RAB11FIP5 RAB13 RAB14 RAB1A RAB1B RAB21 RAB23 RAB2A RAB31 RAB3B RAB3GAP1 RAB3GAP2 RAB5A RAB5B RAB5C RAB6A RAB7A RAB8A RAC1 RAC2 RACK1 RAD23B RAE1 RAI14 RALA RALB RALY RAN RANBP1 RANBP2 RANBP3 RANBP9 RANGAP1 RAP1A RAP1B RAP1GDS1 RAPH1 RARS1 RBBP4 RBBP7 RBM12 RBM14 RBM17 RBM25 RBM3 RBM39 RBM4 RBMS2 RBMS3 RBMX RCC1 RCN1 RCN3 RDX RECK REEP5 RELA REPS1 REXO2 RFC4 RGS10 RHOA RHOC RHOG RIDA RIPK1 RMDN1 RNF114 RNH1 RNPEP ROCK2 RPA1 RPF2 RPL10 RPL10A RPL11 RPL12 RPL13 RPL13A RPL14 RPL15 RPL17 RPL18 RPL18A RPL19 RPL21 RPL22 RPL22L1 RPL23 RPL23A RPL24 RPL26 RPL27 RPL27A RPL28 RPL29 RPL3 RPL30 RPL31 RPL32 RPL34 RPL35 RPL35A RPL36 RPL37A RPL38 RPL4 RPL5 RPL6 RPL7 RPL7A RPL8 RPL9 RPLP0 RPLP1 RPLP2 RPN1 RPN2 RPRD1B RPS10 RPS11 RPS12 RPS13 RPS14 RPS15 RPS15A RPS16 RPS18 RPS19 RPS2 RPS20 RPS21 RPS23 RPS25 RPS26 RPS27A RPS27L RPS28 RPS3 RPS3A RPS4X RPS5 RPS6 RPS7 RPS8 RPS9 RPSA RRBP1 RRP12 RRP8 RRS1 RSL1D1 RSU1 RTCA RTCB RTN4 RTRAF RUFY1 RUVBL1 RUVBL2 S100A10 S100A11 S100A13 S100A16 S100A4 S100A6 SAFB SAFB2 SAR1A SARNP SARS1 SASH1 SBDS SCAMP1 SCAMP3 SCARB2 SCCPDH SCFD1 SCP2 SCRN1 SCUBE3 SDCBP SDF2L1 SDF4 SDHA SDHB SEC13 SEC22B SEC23A SEC23IP SEC24C SEC24D SEC31A SEC61B SEC63 SELENOM SEMA7A SEPHS1 SEPTIN11 SEPTIN2 SEPTIN6 SERBP1 SERPINB1 SERPINB2 SERPINB6 SERPINB8 SERPINE1 SERPINE2 SERPINH1 SET SETD7 SF3A1 SF3A3 SF3B1 SF3B2 SF3B3 SF3B4 SF3B6 SFPQ SFXN1 SFXN3 SGTA SH3BGRL SH3BGRL3 SH3GL1 SH3GLB1 SH3KBP1 SHC1 SHMT2 SKIC3 SKIC8 SKP1 SLC25A24 SLC25A3 SLC25A4 SLC25A5 SLC25A6 SLC3A2 SLK SMARCC1 SMC1A SMC2 SMC3 SMC4 SMS SNAP29 SNAPIN SND1 SNRNP200 SNRNP40 SNRNP70 SNRPA1 SNRPC SNRPD1 SNRPD2 SNRPD3 SNRPE SNRPF SNRPN SNTB2 SNW1 SNX1 SNX12 SNX2 SNX3 SNX5 SNX6 SNX9 SOAT1 SOD1 SOD2 SORBS3 SPAG9 SPARC SPART SPATS2L SPCS2 SPR SPTAN1 SPTBN1 SQOR SQSTM1 SRA1 SRI SRM SRP14 SRP19 SRP68 SRP72 SRP9 SRPRA SRPRB SRRM1 SRRM2 SRRT SRSF1 SRSF2 SRSF3 SRSF5 SRSF9 SSB SSBP1 SSR3 SSR4 SSRP1 ST13 STAM STAM2 STAT1 STAT2 STAT3 STAU1 STING1 STIP1 STK10 STK24 STMN1 STOM STOML2 STRN STT3B STX12 STX4 STX7 STXBP3 SUB1 SUCLA2 SUCLG1 SUCLG2 SUGT1 SUMF2 SUMO2 SUN2 SUPT16H SUPT5H SWAP70 SYAP1 SYNCRIP SYNPO2 TAGLN TAGLN2 TALDO1 TARDBP TARS1 TATDN1 TAX1BP3 TBC1D2 TBCB TBL2 TCEA1 TCERG1 TCP1 TECR TES TFG TFRC TGFB1I1 TGM2 THBS1 THY1 TIA1 TIAL1 TIGAR TIMM13 TIMM44 TIMM9 TIMP1 TIMP3 TJP2 TKT TLN1 TLN2 TM9SF2 TM9SF4 TMED10 TMED9 TMEM214 TMEM263 TMEM43 TMOD3 TMPO TMSB10 TMSB4X TMTC3 TMX1 TNPO1 TNS1 TOLLIP TOM1 TOM1L2 TOMM22 TOMM34 TOMM6 TOMM70 TOP1 TOR1AIP1 TOR1AIP2 TP53BP1 TP53I3 TPD52L2 TPI1 TPM1 TPM2 TPM4 TPMT TPP2 TPR TPT1 TRA2B TRIM25 TRIM28 TRIO TRIP4 TRIP6 TRMT112 TRPV2 TSC22D4 TSLIG3A TSLIG3B TST TTC1 TTLL12 TUBA1B TUBA1C TUBB TUBB2A TUBB3 TUBB4B TUBB6 TUFM TWF1 TWF2 TXLNA TXN TXNDC12 TXNDC17 TXNDC5 TXNDC9 TXNL1 TXNRD2 U2AF2 U2SURP UACA UAP1 UBA1 UBA2 UBA3 UBA6 UBE2K UBE2M UBE2N UBE2O UBE2V1 UBE2V2 UBFD1 UBL5 UBQLN1 UBQLN2 UBXN1 UCHL1 UCHL3 UFC1 UFD1 UFL1 UFM1 UGDH UGP2 UPF1 UQCRB UQCRC1 UQCRC2 UQCRFS1 UROD USO1 USP10 USP14 USP4 USP47 USP5 USP8 UTRN VAPA VAPB VARS1 VASN VASP VAT1 VBP1 VCL VCP VDAC1 VDAC2 VDAC3 VIM VPS26A VPS28 VPS29 VPS35 VPS4B VTA1 WARS1 WASF2 WDR1 WDR44 WNK1 XPNPEP1 XPO1 XRCC5 XRCC6 XRN1 XRN2 YAP1 YARS1 YBX1 YBX3 YTHDF2 YTHDF3 YWHAB YWHAE YWHAG YWHAH YWHAQ YWHAZ ZC3H15 ZC3HAV1 ZFR ZYX

Column: Table1.XLSX-MS_data-Unnamed_7
Caption: Click here for additional data file
Genes (1252): AAK1 AARS1 ABCE1 ABCF1 ABHD14B ABI1 ABRACL ACAA2 ACAD9 ACAT1 ACAT2 ACBD3 ACO1 ACO2 ACOT9 ACP1 ACSL3 ACTA1 ACTA2 ACTB ACTG1 ACTL6A ACTN1 ACTN4 ACTR10 ACTR1A ACTR2 ACTR3 ADD1 ADH5 ADI1 ADIRF ADK ADSL ADSS2 AHCY AIFM1 AIMP1 AIMP2 AK1 AKR1A1 AKR1B1 AKT1S1 ALCAM ALDH18A1 ALDH1B1 ALDH1L2 ALDH2 ALDH4A1 ALDH7A1 ALDH9A1 ALDOA ALYREF ANP32B ANPEP ANXA1 ANXA11 ANXA4 ANXA5 ANXA6 ANXA7 AP1G1 AP2A1 AP2A2 AP2B1 AP2M1 AP3M1 AP3S1 APEX1 API5 APMAP APPL2 APRT ARCN1 ARF4 ARFGAP3 ARFIP1 ARHGAP1 ARHGAP17 ARHGDIA ARL1 ARL3 ARPC1B ARPC2 ARPC3 ARPC5 ARPC5L ARSB ASNS ATG3 ATIC ATL3 ATOX1 ATP1A1 ATP1B3 ATP5F1A ATP5F1B ATP5F1C ATP5F1D ATP5MG ATP5PB ATP5PD ATP5PF ATP5PO ATP6V1A ATP6V1B2 ATP6V1E1 B2M BAG2 BAG3 BANF1 BASP1 BAX BCAP31 BCAT1 BGN BLOC1S2 BLVRB BOLA2B BRK1 BTF3 BUB3 BZW1 BZW2 C11orf68 C1QBP C1orf198 CACYBP CAD CALR CALU CAMK2D CAP1 CAP2 CAPG CAPN1 CAPN2 CAPNS1 CAPRIN1 CAPZA1 CAPZA2 CAPZB CARM1 CAT CAV1 CAVIN1 CAVIN3 CBR1 CBR3 CBS CBX3 CCAR2 CCDC22 CCDC47 CCDC6 CCT2 CCT3 CCT4 CCT5 CCT6A CCT7 CCT8 CD9 CDC37 CDC42 CDV3 CELF1 CFL1 CFL2 CHCHD2 CHD4 CHMP5 CIRBP CKAP4 CKB CLIC1 CLIC4 CLINT1 CLIP1 CLNS1A CLTA CLTB CMPK1 CNDP2 CNN1 CNN2 CNN3 CNOT12 CNP CNPY2 COG3 COL1A1 COL1A2 COL5A1 COL6A1 COL6A2 COLGALT1 COMT COPA COPB1 COPB2 COPE COPG1 COPS2 COPS3 COPS4 COPS7A COPS8 COPZ1 CORO1B CORO1C COTL1 COX4I1 COX5B COX6B1 CPNE1 CPNE3 CRABP2 CRIP2 CRK CRKL CRTAP CRYAB CS CSDE1 CSE1L CSRP1 CSTB CTNNA1 CTNNB1 CTPS1 CTSA CTSB CTSD CTSL CTSZ CTTN CUTA CYFIP1 DAB2 DARS1 DAZAP1 DBI DBN1 DBNL DCLK1 DCTN2 DCTN4 DCTN5 DDAH1 DDAH2 DDB1 DDRGK1 DDT DDX1 DDX19B DDX21 DDX39A DDX39B DDX42 DDX50 DECR1 DEGS1 DHX15 DHX9 DKC1 DLD DLST DNAJA1 DNAJA2 DNAJB1 DNAJB11 DNAJB4 DNAJC13 DNAJC7 DNAJC9 DNM1L DNM2 DOK1 DPYSL2 DRG1 DSP DST DSTN DUSP3 DUT DYNC1H1 DYNC1LI1 DYNC1LI2 DYNLL1 DYNLRB1 ECHS1 ECPAS EDC4 EDF1 EEA1 EEF1A1 EEF1B2 EEF1D EEF1G EEF2 EFHD2 EFL1 EFTUD2 EHD1 EHD2 EHD4 EIF1 EIF1AX EIF2AK2 EIF2S1 EIF2S2 EIF2S3 EIF3A EIF3B EIF3E EIF3F EIF3G EIF3H EIF3I EIF3L EIF3M EIF4A1 EIF4A3 EIF4EBP1 EIF4G2 EIF4H EIF5 EIF5B EIF6 ELAVL1 ELOB EMD ENAH ENDOD1 ENG ENO1 ENO2 EPB41L2 EPRS1 ERLIN1 ERLIN2 ERO1A ERP29 ERP44 ESD ESYT1 ETF1 ETFA ETFB ETHE1 EXOC2 EXOC7 EZR FABP5 FADD FAM114A1 FAM114A2 FAM3C FARSA FARSB FASN FAU FBLIM1 FBN1 FDPS FERMT2 FGF2 FH FHL2 FIP1L1 FIS1 FKBP10 FKBP1A FKBP2 FKBP3 FKBP4 FKBP7 FKBP8 FKBP9 FLII FLNC FSCN1 FSTL1 FUBP3 FUS G3BP1 G3BP2 GANAB GAPDH GARS1 GART GBE1 GBP1 GCLM GCN1 GDI1 GDI2 GFPT1 GFPT2 GIPC1 GLB1 GLG1 GLO1 GLOD4 GLRX GLRX3 GLUD1 GMPS GNAI2 GNAQ GNB1 GNB2 GNG12 GNL3 GNPNAT1 GNS GOLGA4 GOLIM4 GOT1 GOT2 GPD2 GPI GPX1 GREM1 GRHPR GRPEL1 GRSF1 GSDME GSR GSS GSTK1 GSTO1 GSTP1 H2AC21 H2BC21 H3C1 H3C10 H3C11 H3C12 H3C13 H3C14 H3C15 H3C2 H3C3 H3C4 H3C6 H3C7 H3C8 H4C1 H4C11 H4C12 H4C13 H4C14 H4C15 H4C2 H4C3 H4C4 H4C5 H4C6 H4C8 H4C9 HADHA HADHB HARS1 HDAC2 HDGF HDLBP HEBP1 HEBP2 HERC4 HGS HIBADH HIBCH HINT1 HM13 HMGB2 HMOX1 HNRNPA0 HNRNPA2B1 HNRNPA3 HNRNPAB HNRNPC HNRNPDL HNRNPF HNRNPH1 HNRNPH2 HNRNPH3 HNRNPL HNRNPM HNRNPR HNRNPU HOOK3 HP1BP3 HPRT1 HRAS HSD17B10 HSD17B12 HSD17B4 HSDL2 HSP90AB1 HSP90B1 HSPA1B HSPA4 HSPA5 HSPA8 HSPA9 HSPB1 HSPB6 HSPB7 HSPB8 HSPD1 HSPE1 HSPH1 IAH1 IARS1 IARS2 IDE IDH1 IDH2 IDH3G IDI1 IFI16 IFI35 IGBP1 IGF2BP1 IGF2BP2 IGF2R IGFBP7 IKBIP ILF2 ILF3 IMMT IMPDH2 IPO5 IPO7 IQGAP1 ITGA2 ITGA5 ITGB1 ITPA JPT1 KARS1 KCMF1 KHDRBS1 KHSRP KIF5B KLC1 KPNA2 KPNA3 KPNA4 KPNA6 KPNB1 KRT18 KRT19 KRT7 KRT8 LACTB LAMB1 LAMB2 LAMC1 LAMP1 LAMTOR5 LAP3 LARP1 LASP1 LDHA LDHB LGALS1 LGALS3 LIMA1 LIMS2 LMAN1 LMAN2 LMNA LMNB1 LMNB2 LMO7 LOX LOXL2 LPP LPXN LRP1 LRPAP1 LRPPRC LRRC47 LRRC59 LRRFIP1 LRRFIP2 LSM2 LSM3 LSM5 LSM7 LTA4H LUC7L2 MACF1 MACROH2A2 MAN2B1 MAP1A MAP1B MAP2K2 MAP4 MAP4K4 MAP7D1 MAPK1 MAPK3 MAPRE1 MARCKS MARS1 MAT2A MAT2B MATR3 MBNL1 MCM2 MCM3 MCM6 MCTS1 MDH1 MDH2 MEAK7 METAP1 METAP2 MGLL MGST1 MICALL1 MIF MINPP1 MLEC MMP14 MOXD1 MPI MRC2 MRPL3 MSN MT-CO2 MT2A MTAP MTDH MTHFD1 MTHFD1L MTHFD2 MTPN MVP MXRA7 MYDGF MYH10 MYH9 MYL12A MYL6 MYL9 MYO1B MYO1C NAA10 NAA15 NAA50 NACA NAMPT NANS NAP1L1 NAP1L4 NAPA NARS1 NASP NDRG1 NDUFV2 NECAP2 NEK7 NENF NHLRC2 NIBAN2 NIT2 NLN NME1 NMT1 NNMT NONO NOP56 NOP58 NPEPPS NPM1 NPM3 NQO1 NRDC NSF NSFL1C NSUN2 NT5E NUBP2 NUCB1 NUCB2 NUCLEOLIN NUDC NUDT21 NUDT5 NUP133 NUTF2 OAT OGA OGDH OLA1 OPTN OSBP OSTF1 OTUB1 OXCT1 OXSR1 P3H1 P3H3 P4HA1 P4HB PA2G4 PABPC1 PABPN1 PACS1 PACSIN2 PAFAH1B1 PAFAH1B2 PAICS PAK2 PAPSS1 PAPSS2 PARK7 PARVA PBDC1 PC PCBP1 PCK2 PCNA PCNP PCYT1A PDAP1 PDCD10 PDCD5 PDCD6 PDCD6IP PDIA3 PDIA4 PDIA5 PDLIM1 PDLIM4 PDLIM5 PDLIM7 PDXDC1 PDXK PEA15 PEBP1 PEPD PFAS PFDN2 PFDN5 PFDN6 PFKP PFN1 PFN2 PGAM1 PGD PGK1 PGLS PGM1 PGRMC1 PHB1 PHF5A PHGDH PHPT1 PIP4K2A PITRM1 PKM PLEC PLIN3 PLOD1 PLOD3 PLPBP PLS3 PLXNB2 PMM1 PMM2 PMPCA PNP POFUT1 POLDIP3 PPA1 PPIA PPIB PPIC PPID PPIH PPM1G PPME1 PPP1CA PPP1CB PPP1CC PPP1R12A PPP1R14B PPP1R18 PPP1R2 PPP2R1A PPP4R1 PRDX1 PRDX2 PRDX3 PRDX4 PRDX5 PRDX6 PRKAR1A PRKCA PRKCSH PRMT5 PRPF19 PRPF4 PRPF8 PRPS1 PRPSAP2 PSAP PSAT1 PSMA1 PSMA2 PSMA3 PSMA4 PSMA5 PSMA6 PSMA7 PSMB1 PSMB5 PSMB7 PSMC1 PSMC2 PSMC4 PSMC5 PSMC6 PSMD1 PSMD10 PSMD11 PSMD12 PSMD13 PSMD14 PSMD2 PSMD3 PSMD4 PSMD5 PSMD7 PSMD9 PSME1 PSME2 PSMF1 PSMG1 PSPC1 PTGES3 PTGIS PTP4A2 PTRH2 PTX3 PUF60 PYCR1 PYGB QARS1 QDPR RAB10 RAB11B RAB11FIP5 RAB13 RAB14 RAB18 RAB1A RAB1B RAB21 RAB23 RAB2A RAB31 RAB3B RAB3GAP1 RAB3GAP2 RAB5B RAB6A RAB7A RAC1 RAC2 RACK1 RAD23B RAE1 RALA RALY RANBP1 RANBP2 RANGAP1 RAP1B RAP1GDS1 RARS1 RBBP4 RBM12 RBM14 RBM17 RBM3 RBM39 RBM4 RBMS3 RBMX RCN1 RCN3 RDX RECK REXO2 RGS10 RHOA RHOC RHOG RIC8A RMDN1 RMDN3 RNH1 ROCK2 RPL10 RPL10A RPL11 RPL12 RPL13 RPL13A RPL14 RPL15 RPL18 RPL21 RPL22 RPL22L1 RPL23 RPL23A RPL24 RPL26 RPL27 RPL27A RPL28 RPL29 RPL3 RPL30 RPL31 RPL32 RPL34 RPL35 RPL36 RPL36AL RPL37A RPL38 RPL4 RPL5 RPL6 RPL7 RPL7A RPL8 RPLP0 RPLP1 RPLP2 RPN1 RPN2 RPRD1B RPS10 RPS11 RPS12 RPS13 RPS14 RPS15A RPS16 RPS18 RPS19 RPS2 RPS20 RPS21 RPS23 RPS25 RPS26 RPS27 RPS27A RPS27L RPS28 RPS29 RPS3 RPS3A RPS4X RPS6 RPS7 RPS8 RPS9 RPSA RRBP1 RRS1 RSL1D1 RSU1 RTCB RTRAF RUVBL1 RUVBL2 S100A10 S100A11 S100A13 S100A16 S100A4 SAFB SAR1A SARS1 SART1 SCAMP1 SCAMP3 SCFD1 SCP2 SCRN1 SCUBE3 SDCBP SDF4 SDHA SDHB SEC22B SEC23A SEC24D SEC63 SEMA7A SEPHS1 SEPTIN7 SERBP1 SERPINB1 SERPINB2 SERPINB6 SERPINB8 SERPINE1 SERPINE2 SERPINH1 SETD7 SF3A1 SF3A3 SF3B1 SF3B2 SF3B3 SF3B4 SFPQ SFXN3 SGTA SGTB SH3BGRL SH3BGRL3 SH3GL1 SH3KBP1 SHMT2 SKIC3 SKP1 SLC25A24 SLC25A3 SLC25A4 SLC25A5 SLC25A6 SLC3A2 SMS SNAP29 SND1 SNRNP70 SNRPA1 SNRPC SNRPD1 SNRPD2 SNRPD3 SNRPE SNRPF SNRPG SNRPN SNU13 SNX1 SNX12 SNX2 SNX3 SNX6 SNX9 SOD1 SOD2 SPARC SPCS2 SPTBN1 SPTLC1 SQOR SQSTM1 SRM SRP14 SRP19 SRP54 SRP68 SRP72 SRP9 SRPRA SRRM2 SRSF1 SRSF3 SRSF7 SSB SSBP1 SSR3 SSR4 SSRP1 ST13 STAM STAM2 STAT1 STING1 STIP1 STMN1 STOML2 STRAP STX7 SUB1 SUCLG1 SUCLG2 SUGT1 SUMF2 SUMO2 SUN2 SUPT16H SYAP1 TAF15 TAGLN TAGLN2 TALDO1 TARS1 TAX1BP3 TBCA TBCB TCEA1 TCP1 TES TFG TFRC TGFB1I1 TGM2 THBS1 THY1 TIAL1 TIGAR TIMM13 TIMM44 TIMM9 TIMP1 TLN1 TLN2 TMED10 TMED9 TMEM214 TMEM263 TMEM43 TMOD3 TMPO TMSB10 TMSB4X TMX1 TMX3 TNPO1 TOM1L2 TOMM22 TOMM34 TOMM70 TOP1 TOR1AIP1 TOR1AIP2 TP53I3 TPI1 TPM2 TPM4 TPMT TPR TRA2A TRA2B TRIM25 TRIM28 TRPV2 TSFM TSLIG3A TSLIG3B TTLL12 TUBA1B TUBA1C TUBB TUBB2A TUBB4B TUBB6 TUBB8 TUFM TWF1 TWF2 TXLNA TXN TXNDC12 TXNDC17 TXNDC5 TXNDC9 TXNL1 U2AF2 UACA UAP1 UBA2 UBA6 UBE2D3 UBE2K UBE2M UBE2N UBE2V1 UBE2V2 UBQLN1 UBQLN2 UBXN4 UBXN6 UCHL1 UCHL3 UFM1 UGDH UNC45A UQCRB UQCRC1 UQCRC2 UQCRFS1 UROD USO1 USP10 USP14 USP5 USP7 UTRN VAMP3 VAPA VARS1 VASN VASP VAT1 VBP1 VCP VDAC1 VDAC2 VDAC3 VIM VPS29 VPS35 VPS37A VPS4B VTA1 WARS1 WASF2 WDR1 XPO1 XRCC5 XRCC6 YAP1 YARS1 YBX1 YBX3 YWHAB YWHAE YWHAG YWHAH YWHAQ YWHAZ ZC3H15 ZYX

Column: Table1.XLSX-MS_data-Unnamed_8
Caption: Click here for additional data file
Genes (1086): AAK1 AARS1 ABCE1 ABCF1 ABRACL ACAA1 ACAA2 ACAT1 ACAT2 ACBD3 ACIN1 ACLY ACO1 ACO2 ACOT2 ACOT9 ACP1 ACSL3 ACTA2 ACTB ACTG1 ACTL6A ACTN1 ACTN4 ACTR1A ACTR2 ACTR3 ADD1 ADH5 ADIRF ADK ADSS2 AHCY AHSA1 AIMP1 AK1 AKR1A1 AKR1B1 ALDH18A1 ALDH1B1 ALDH1L2 ALDH2 ALDH7A1 ALDH9A1 ALDOA ALYREF ANP32B ANPEP ANXA1 ANXA11 ANXA5 ANXA6 ANXA7 AP2A1 AP2A2 AP2B1 AP2M1 AP3B1 AP3D1 AP3S1 APEX1 APMAP APRT ARCN1 ARFGAP3 ARHGAP1 ARHGDIA ARL1 ARL3 ARL6IP5 ARPC1B ARPC2 ARPC3 ARPC5 ARPC5L ARSB ASNS ATG3 ATIC ATL3 ATOX1 ATP13A1 ATP1B3 ATP2A2 ATP2B1 ATP5F1A ATP5F1B ATP5F1C ATP5F1D ATP5PB ATP5PD ATP5PO ATP6V1A ATP6V1B2 ATP6V1E1 ATXN2 BAG2 BAG3 BANF1 BASP1 BCAP31 BCAT1 BLOC1S2 BLVRB BOLA2B BTF3 BUB3 BZW1 C11orf68 C12orf57 C1QBP CACYBP CAD CALD1 CALR CALU CAMK2D CAND1 CAP1 CAP2 CAPG CAPN1 CAPN2 CAPRIN1 CAPZA1 CAPZA2 CAPZB CARM1 CAT CAV1 CAVIN1 CAVIN3 CBR1 CBR3 CBS CBX3 CCAR2 CCDC22 CCDC47 CCT2 CCT3 CCT4 CCT5 CCT6A CCT7 CCT8 CDC37 CDC42 CDV3 CELF1 CFL2 CHD4 CHMP5 CKAP4 CLIC1 CLIC4 CLINT1 CLTA CMPK1 CNBP CNDP2 CNN1 CNN2 CNN3 CNOT12 CNPY2 COL12A1 COL1A1 COL1A2 COL6A1 COL6A2 COLGALT1 COMMD3 COMT COPA COPB1 COPB2 COPE COPG1 COPG2 COPS2 COPS3 COPS4 COPS8 COPZ1 COTL1 COX5A COX5B COX6B1 CPNE1 CPNE3 CRIP2 CRK CRYAB CS CSDE1 CSE1L CSRP1 CSTB CTBP1 CTNNA1 CTPS1 CTSA CTSB CTSL CTTN DAB2 DARS1 DBN1 DCTN1 DCTN2 DCTN4 DDAH1 DDAH2 DDB1 DDOST DDRGK1 DDT DDX1 DDX19A DDX21 DDX39A DDX39B DDX46 DDX50 DECR1 DENR DHX15 DHX9 DKC1 DLD DLST DNAJA1 DNAJA2 DNAJB1 DNAJB11 DNAJB4 DNAJC13 DNM2 DRG1 DSP DSTN DUSP3 DUT DYNC1H1 DYNC1LI1 DYNLL1 DYNLRB1 ECHS1 ECI2 EDF1 EEA1 EEF1A1 EEF1B2 EEF1D EEF1G EEF2 EFHD2 EHD1 EHD2 EHD4 EIF1 EIF2S1 EIF2S2 EIF2S3 EIF3A EIF3B EIF3C EIF3D EIF3E EIF3F EIF3G EIF3H EIF3I EIF3L EIF3M EIF4A1 EIF4A2 EIF4B EIF5 EIF5B EIF6 ELAVL1 ELOB ELOC EMD ENG ENO1 ENO3 EPB41L2 EPB41L3 EPRS1 ERH ERLIN1 ERLIN2 ERO1A ERP29 ERP44 ESD ESYT1 ETF1 ETFA ETFB ETHE1 EXOC1 EXOC7 EZR FABP5 FADD FAH FAM114A1 FAM120A FAM3C FARSA FARSB FASN FBL FBLIM1 FBN1 FGF2 FH FHL2 FIS1 FKBP10 FKBP1A FKBP3 FKBP4 FKBP8 FKBP9 FLNC FSCN1 FSTL1 FUBP3 FUS G3BP1 G3BP2 GANAB GAPDH GARS1 GART GBE1 GCN1 GDI1 GDI2 GFPT2 GLB1 GLO1 GLOD4 GLRX GLRX3 GLS GLUD1 GMPS GNAI2 GNB1 GNB2 GNB4 GNG12 GNPNAT1 GOLIM4 GOPC GOT1 GOT2 GPD2 GPI GPS1 GRHPR GRN GRPEL1 GSS GSTK1 GSTO1 GSTP1 GYG1 GYS1 H2AC1 H2AC21 H2AZ1 H2BC15 H2BC21 H3C1 H3C10 H3C11 H3C12 H3C13 H3C14 H3C15 H3C2 H3C3 H3C4 H3C6 H3C7 H3C8 H4C1 H4C11 H4C12 H4C13 H4C14 H4C15 H4C2 H4C3 H4C4 H4C5 H4C6 H4C8 H4C9 HADHA HADHB HARS1 HDGF HDLBP HEBP2 HERC4 HIBCH HINT1 HM13 HMGB1 HMGB2 HNRNPA0 HNRNPA2B1 HNRNPA3 HNRNPAB HNRNPD HNRNPDL HNRNPF HNRNPH1 HNRNPH2 HNRNPH3 HNRNPL HNRNPM HNRNPU HNRNPUL2 HOOK3 HP1BP3 HPRT1 HSD17B10 HSD17B12 HSD17B4 HSDL2 HSP90AB1 HSP90B1 HSPA1B HSPA4 HSPA5 HSPA8 HSPA9 HSPB1 HSPB6 HSPB7 HSPD1 HSPE1 HSPH1 IARS1 IARS2 IDH1 IDH2 IFI16 IGBP1 IGF2BP2 IGF2R IGFBP7 IKBIP ILF2 ILF3 ILK IMPDH2 INF2 IPO7 IQGAP1 ITGA2 ITGA5 ITGAV ITGB1 ITPA JPT2 KARS1 KHDRBS1 KHSRP KIF5B KPNA1 KPNA2 KPNA3 KPNA4 KPNA6 KPNB1 KRT18 KRT19 KRT7 KRT8 LAMB1 LAMB2 LAMC1 LAMP1 LAMTOR1 LAMTOR5 LAP3 LARP1 LARS1 LASP1 LDHA LDHB LETM1 LGALS1 LGALS3 LIMS2 LMAN1 LMNA LMNB1 LMNB2 LMO7 LOX LPXN LRP1 LRPPRC LRRC47 LRRC59 LSM2 LSM3 LSM5 LTA4H MACROH2A1 MAP1A MAP1B MAP2K2 MAP4 MAP7D1 MAPK1 MAPK3 MAPRE1 MARCKS MARS1 MAT2A MAT2B MATR3 MCM4 MCM5 MCM6 MDH2 MESD METAP1 METAP2 MIF MLEC MRC2 MRPL13 MSN MT-CO2 MT2A MTAP MTHFD1 MTPN MVP MYBBP1A MYDGF MYH10 MYH9 MYL12A MYL6 MYL9 NAA15 NAA50 NANS NAP1L1 NAP1L4 NAPA NARS1 NASP NDRG1 NDUFV2 NECAP2 NEK7 NENF NIBAN2 NIPSNAP3A NIT1 NIT2 NLN NMT1 NNMT NONO NOP56 NOP58 NPEPPS NPLOC4 NPM1 NQO1 NSF NSUN2 NT5E NTPCR NUBP2 NUCB1 NUCB2 NUCLEOLIN NUDT21 NUDT5 NUTF2 OAT OCIAD1 OLA1 OPTN OSTF1 OXSR1 P3H1 P3H3 P3H4 P4HA1 P4HB PA2G4 PABPC1 PACS1 PACSIN2 PAFAH1B1 PAFAH1B2 PAICS PAK2 PAPSS1 PAPSS2 PARK7 PARP1 PARVA PBDC1 PC PCBP1 PCK2 PCNA PCYOX1 PDCD5 PDCD6IP PDGFRB PDIA3 PDIA4 PDIA5 PDLIM1 PDLIM4 PDLIM5 PDLIM7 PDXK PEA15 PEBP1 PEPD PFDN1 PFDN2 PFDN5 PFDN6 PFKL PFKP PFN1 PFN2 PGAM1 PGD PGK1 PGLS PGM1 PGRMC1 PHB1 PHGDH PICALM PIP4K2A PITRM1 PKM PLEC PLIN3 PLOD1 PLOD2 PLOD3 PLS3 PML PMM2 PNN PNP POFUT1 POLDIP3 POR POTEI PPA1 PPIA PPIB PPIC PPID PPM1G PPME1 PPP1CA PPP1CB PPP1CC PPP1R14B PPP2R1A PPP2R2A PPP3CA PPP4R1 PRAF2 PRDX1 PRDX2 PRDX3 PRDX4 PRDX5 PRDX6 PRKAR1A PRKAR2A PRKCA PRKCSH PRPF19 PRPF31 PRRC1 PSAP PSAT1 PSMA1 PSMA2 PSMA3 PSMA4 PSMA5 PSMA6 PSMA7 PSMB1 PSMB3 PSMB5 PSMB6 PSMC1 PSMC2 PSMC4 PSMC5 PSMC6 PSMD10 PSMD11 PSMD12 PSMD14 PSMD2 PSMD3 PSMD4 PSMD5 PSMD7 PSMD9 PSME1 PSME2 PSME3 PSMF1 PSMG1 PTGES3 PTP4A2 PTRH2 PTX3 PUF60 PXDN PXN PYCR1 PYCR2 PYGB QARS1 QKI RAB10 RAB11A RAB18 RAB1A RAB1B RAB21 RAB23 RAB2A RAB31 RAB7A RAB8A RAC2 RACK1 RAD23B RAI14 RALA RALY RAN RANBP1 RANGAP1 RAP1B RARS1 RBBP4 RBBP7 RBM14 RBM3 RBMX RCN1 RCN3 RHOA RHOC RHOG RMDN1 RMDN3 RNH1 RNPEP RPL10 RPL10A RPL11 RPL12 RPL13 RPL13A RPL14 RPL18 RPL19 RPL21 RPL22 RPL22L1 RPL23 RPL26 RPL27 RPL27A RPL29 RPL3 RPL30 RPL31 RPL32 RPL35 RPL35A RPL36 RPL38 RPL4 RPL6 RPL7 RPL7A RPL8 RPLP0 RPLP1 RPLP2 RPN1 RPN2 RPS10 RPS11 RPS12 RPS13 RPS14 RPS15 RPS15A RPS16 RPS18 RPS19 RPS2 RPS20 RPS23 RPS25 RPS26 RPS27A RPS27L RPS28 RPS29 RPS3 RPS3A RPS4X RPS5 RPS6 RPS7 RPS8 RPS9 RPSA RRBP1 RRS1 RSL1D1 RSU1 RTCB RTN4 RTRAF RUVBL1 RUVBL2 S100A10 S100A11 S100A13 S100A16 S100A4 S100A6 SAR1A SARNP SARS1 SBDS SCAMP1 SCAMP3 SCARB2 SCFD1 SCP2 SCRN1 SDCBP SDF4 SEC13 SEC22B SEC23A SEC24D SEC31A SEMA7A SERBP1 SERPINB1 SERPINB2 SERPINB6 SERPINB8 SERPINE1 SERPINH1 SF3A3 SF3B1 SF3B3 SFPQ SFXN1 SGTA SH3BGRL SH3BGRL3 SH3GL1 SHMT2 SLC1A5 SLC25A24 SLC25A3 SLC25A5 SLC25A6 SLC3A2 SMS SMTN SND1 SNRNP200 SNRNP70 SNRPD1 SNRPD3 SNRPE SNRPF SNX1 SNX2 SNX3 SNX6 SNX9 SOD1 SOD2 SPARC SPTBN1 SRI SRM SRP14 SRP19 SRP54 SRP68 SRP72 SRP9 SRPRA SRRM2 SRSF1 SRSF3 SRSF7 SSB SSBP1 SSR4 SSRP1 ST13 STAM2 STAT1 STIP1 STK26 STK39 STMN1 STOM STOML2 STRAP SUB1 SUCLG1 SUCLG2 SUGT1 SUMF2 SUN2 TAGLN TAGLN2 TALDO1 TARDBP TARS1 TAX1BP3 TBCA TBCB TCP1 TES TFRC TGFB1I1 TGM2 THBS1 THY1 TIAL1 TIGAR TIMM44 TIMM9 TIMP1 TJP2 TLN1 TMED10 TMED9 TMEM263 TMEM43 TMOD3 TMPO TMSB10 TMSB4X TMTC3 TMX1 TMX3 TNPO1 TNS1 TOM1 TOMM22 TOMM34 TOMM70 TOR1AIP1 TP53I3 TPBG TPD52L2 TPI1 TPM1 TPM2 TPM4 TPMT TPR TPT1 TRA2A TRA2B TRAP1 TRIM25 TRIM28 TRMT112 TSLIG3A TSNAX TTLL12 TUBA1B TUBA1C TUBB TUBB2A TUBB3 TUBB4B TUBB6 TUFM TWF1 TWF2 TXN TXNDC12 TXNDC17 TXNDC5 TXNL1 TXNRD1 U2AF2 UACA UAP1 UBA1 UBA6 UBE2K UBE2M UBE2N UBE2V1 UBE2V2 UBQLN1 UBQLN2 UBXN4 UCHL1 UCHL3 UFM1 UGDH UGP2 UPF1 UQCRC1 UQCRC2 USO1 USP5 UTRN VAMP3 VAPA VARS1 VASN VASP VAT1 VBP1 VCL VCP VDAC1 VDAC3 VIM VPS29 VTA1 WARS1 WASF2 WDR1 XPO1 XRCC5 XRCC6 YARS1 YBX1 YBX3 YTHDF2 YWHAB YWHAE YWHAG YWHAH YWHAQ YWHAZ ZC3H15 ZYX

Column: Table5.XLSX-Protein_regulated_by_TFs-PROTEINS_THAT_ARE_REGULATED_BY_UPSTREAM_FACTORS_IN_CTRL_OR_IN_3mM-6mM-9mM
Caption: Click here for additional data file
Genes (380): ACAA2 ACADM ACADVL ACAT1 ACLY ACO1 ACSL1 ACSL3 ACTA2 ACTB ACTL6A ACTN1 ACTN4 ADD3 ADGRE5 ADH5 AHCY AK1 AKAP12 AKR1B1 ALDH18A1 ALDH1A3 ALDH1B1 ALDH9A1 ALDOA ANLN ANXA1 ANXA4 ANXA6 AP1B1 AP3B1 APEX1 ARHGAP1 ARHGEF2 ARPC1B ASL ASNS ASS1 ATL3 ATP1A1 ATP5F1A ATP5PB BAX BCAP31 BCAT1 CALU CAMK2D CAND1 CAP1 CAPNS1 CARHSP1 CAT CAV1 CISD1 CKB CLIC4 CLTA CLTC CNN1 CNN2 CNN3 COL1A1 COL1A2 COL3A1 COL5A2 COL6A2 COMT COPB1 COX5A CPOX CRYAB CS CSK CSRP1 CSTB CTNNB1 CTSB CTSD DCTN2 DDX39A DDX5 DEK DLD DLST DNAJA2 DNAJB4 DNM1L DNM2 DSTN DUT ECPAS EEF1A1 EIF4A1 EIF4G3 EIF5 ENG ETFA EZR FABP5 FAM120A FAM3C FASN FEN1 FERMT2 FGF2 FH FHL1 FHL2 FKBP1A FKBP3 FKBP4 FN1 FSTL1 FUBP1 GAPDH GART GBP1 GFM1 GLB1 GLRX GNAI2 GNL3 GOLGA4 GPI GPX1 GRB2 GSN GSR GSTP1 HADH HADHA HADHB HDAC2 HDLBP HMGB1 HMGB2 HMOX1 HNRNPA2B1 HSP90AB1 HSPA5 HSPA8 HSPB1 HSPB7 HSPD1 HSPG2 HSPH1 IDH1 IDH2 IDH3G IFI16 IGF2BP2 IGFBP7 IKBIP ILK IPO7 ITGA2 ITGAV ITGB5 KPNA2 KPNB1 KRT18 KRT8 LAMB2 LAMC1 LAMP1 LAMP2 LASP1 LDHA LDHB LGALS3 LIMA1 LOX LPP LSS LYPLA1 MACROH2A1 MACROH2A2 MAN2A1 MAP2K1 MAP2K2 MAP2K3 MAP4 MAPK1 MAPK3 MCM3 MCM6 MCM7 MDH2 MRPL15 MRTO4 MTDH MVP MYH10 MYH9 MYL9 MYO1C MYO1E MYO6 MYOF NAMPT NAP1L4 NARS1 NCAPH NDRG1 NDUFA8 NDUFS1 NDUFS6 NEDD8 NEXN NME1 NPEPPS NPM1 NUDT5 OAT OGDH OPA1 P4HA1 P4HB PA2G4 PAFAH1B2 PAICS PALLD PARK7 PARP1 PARVA PAWR PBK PCNA PDHA1 PDHB PDIA5 PDIA6 PDLIM1 PDLIM5 PEA15 PFKP PFN1 PGD PGM3 PKM PLPBP PLXNB2 PML POLR2E POSTN PPIC PPP1CA PPP1R13L PPP2CA PPP5C PRDX2 PRDX3 PRDX6 PRKAR2A PRKCA PRPSAP1 PSAP PSMA1 PSMA2 PSMB1 PSMC1 PSMD1 PSMD12 PSMD2 PSMD3 PSMD8 PTPN11 QDPR RAB5A RAB5C RAB8A RAC2 RALY RAN RANGAP1 RBBP4 RBBP7 RBM3 RELA RFC4 RHOA RPL10 RPL12 RPL5 RPL7 RPN1 RPN2 RPS12 RPS16 RPS18 RPS19 RPS20 RPS25 RPS26 RPS27L RPS3 RPS5 RPSA RUVBL2 S100A4 SCP2 SDHA SDHB SEC61B SERPINB2 SERPINB6 SERPINE1 SERPINE2 SERPINH1 SFPQ SHC1 SLC25A4 SMC2 SMC3 SMC4 SNRPC SNX2 SNX3 SNX5 SOD1 SOD2 SPCS2 SQOR SRSF3 ST13 STAT1 STAT3 STAU1 STIP1 STMN1 STOM STRN3 SUCLA2 SUCLG1 SUCLG2 TAGLN2 TALDO1 TFRC TGFB1I1 TGM2 THBS1 THY1 TIGAR TIMM44 TIMM9 TIMP1 TIMP3 TJP1 TKT TLN1 TMEM43 TOM1 TOMM22 TP53 TP53I3 TPM3 TRIM28 TRIO TUBB TUBB3 UBA1 UBQLN2 UGDH UQCRC1 UQCRFS1 USO1 USP14 VAPA VASN VCL VDAC1 VDAC3 VIM XPNPEP1 XPO1 XRCC5 YBX1 YWHAG YWHAH ZYX

Column: Table5.XLSX-Protein_regulated_by_TFs-Unnamed_1
Caption: Click here for additional data file
Genes (35): ABCE1 ACTA2 ALCAM BTF3 CALR CAPG CBX3 COL1A1 CRYAB DNAJB4 EEF1B2 HSPA5 KIF5B LMAN1 LMNB1 MAT2A MATR3 MCM4 MCM5 MCM6 PCNA PFN2 QKI RBBP4 RPL30 SFPQ SFXN1 SRSF1 SYNCRIP TAGLN TGM2 TIMP1 TRA2A VIM YWHAE

Column: Table5.XLSX-Protein_regulated_by_TFs-Unnamed_2
Caption: Click here for additional data file
Genes (37): ACLY AKAP12 AKR1B1 ANPEP ANXA1 ARL6IP5 ASNS CDC37 CKAP4 COL1A1 COL1A2 CTNNA1 DDX21 EDF1 FASN GAPDH GLRX GSTP1 HSPA5 KRT7 LGALS1 MT2A PCNA PFN2 PGD PLOD2 PTX3 QKI RAB31 SERPINB1 SERPINB2 SERPINE1 SOD1 SOD2 THBS1 TUBB2A VCL

Column: Table5.XLSX-Protein_regulated_by_TFs-Unnamed_3
Caption: Click here for additional data file
Genes (10): AKAP12 BAX CAD CAT FASN IGF2R MYH9 P4HA1 PRKAR1A SERPINE1

Column: Table5.XLSX-Protein_regulated_by_TFs-Unnamed_5
Caption: Click here for additional data file
Genes (8): COL1A1 DSP ITGA5 SERPINE1 TAGLN TGFBI TGM2 THBS1

Column: Table5.XLSX-Protein_regulated_by_TFs-Unnamed_6
Caption: Click here for additional data file
Genes (14): AIP CCN2 COL1A1 COL1A2 DDX21 DNMT1 HSPA8 LDHA LOX NPM1 RACK1 RPL18 SNU13 TCP1
